Source: Rummagene, which extracts columns of genes from supplementary tables. Genes are given as human symbols even where the study used another organism, and not in the table's order.

Genes (63): ACAN ADAMTS3 BCAN CAV1 CD209 CDH1 COL2A1 EDN1 EDNRA EGFR F12 F3 FGF2 FHL2 FN1 FRAS1 GPLD1 IL1A IL6 ITGA1 ITGA10 ITGA11 ITGA2 ITGA2B ITGA3 ITGA4 ITGA5 ITGA6 ITGA7 ITGA8 ITGA9 ITGAE ITGAL ITGAV ITGAX ITGB1 ITGB3 ITGB4 ITGB5 ITGB7 ITGB8 JUN KHDRBS1 MAPK1 MASP1 MMP1 MMP2 MMP9 NOTCH1 NOTCH2 PRRX1 PTK2 PTPRZ1 SAT1 SDC1 SDC4 SVEP1 TNC TNN VCAN VEGFA VWF WNT7B
Column: ABR-11-17.nxml--GSE37364
Caption: with high centrality. DEGs interacted directly with TNC in PPI networks are listed in **Table 1**  Protein-protein interaction networks analysis. Tenascin-C included the main node in protein-protein interaction networks, with high centrality parameters. GSE42568 and GSE37364 datasets, respectivelyGeneEDN1FN1TNCITGAXNOTCH1VWFCOL2A1EDNRAITGA11ITGA6ITGA1ITGA2ITGA2BITGA3ITGA4ITGA5ITGA7ITGAVITGB1ITGB3ITGB5ITGB7ITGB8PTK2ITGA8IL1AMMP9VEGFAFHL2EGFRMAPK1MMP2SAT1MMP1CDH1WNT7BIL6JUNCAV1PTPRZ1ITGA10FGF2KHDRBS1VCANACANF3NOTCH2PRRX1BCANSDC4ITGAEITGALTNNITGA9ITGB4SDC1F12GPLD1CD209MASP1SVEP1FRAS1ADAMTS3

Paper: PMC8977614
